Paper: PMC11402371
Source: Rummagene, which extracts columns of genes from supplementary tables. Genes are given as human symbols even where the study used another organism, and not in the table's order.

Column: dddt-18-4033.nxml-Table_1-Name
Genes (24): JUN, MMP9, TNF, MAPK3, TLR4, HSP90AB1, CXCR4, HSP90AA1, IL6, ERBB2, CTNNB1, AKT1, CXCL8, BCL2, IL2, EGFR, ESR1, ALB, GAPDH, PTGS2, TP53, PPARG, STAT3, CASP3
